Paper: PMC12271507
Gene lists read by software from the paper's tables and supplementary files (Rummagene). Names were converted to human gene symbols, whatever the organism studied; row order is not kept.

Column: 41698_2025_1030_MOESM1_ESM.pdf-0-Mutation
Genes (12): APC, ARID1A, ARID2, ASXL1, CDH1, CDKN2A, HNF1A, KMT2A, KMT2D, NOTCH1, RNF43, TP53

Column: 41698_2025_1030_MOESM1_ESM.pdf-1-Unnamed_0
Genes (9): ATM, CREBBP, CTNNB1, GNAS, KDM6A, KMT2C, MED12, SMAD4, SMARCA4

Column: 41698_2025_1030_MOESM1_ESM.pdf-2-Copy_Number
Genes (11): AKT2, CCND1, CCNE1, CRTC3, EGFR, FGF19, FGF3, FGF4, FGFR2, HSP90AB1, MYC

Column: 41698_2025_1030_MOESM1_ESM.pdf-8-Unnamed_0
Genes (8): CD274, CTLA4, FOXP3, HAVCR2, IDO1, LAG3, PDCD1, PDCD1LG2
